Paper: PMC13582750
Gene lists read by software from the paper's tables and supplementary files (Rummagene). Names were converted to human gene symbols, whatever the organism studied; row order is not kept.

Column: 18_2026_6315_MOESM7_ESM.xlsx-BMSC_HT29-Vector-Gene_Symbol
Genes (232): FXR1, HNRNPA1, RPS15A, SLAIN2, MAP4, RPA1, PTBP1, RPS6, SRP9, RPL32, PYM1, AP2M1, ADD1, HSPA8, RPL19, CPT1A, KTN1, MTDH, PRPF31, HNRNPA0, RPS3, H2BC21, KRT84, EIF4E, RPL21, MYL12B, RPL17, FXR2, EPRS1, CDK2, RPS4X, EIF4B, KRT1, RPS20, RPLP2, RPL27A, IQGAP1, SPATS2L, RPL23A, HNRNPAB, SYNCRIP, RAN, RPS16, IFIT1, SLC25A6, THBS1, UPF1, SRSF6, RPL23, KRT5, RPL12, RPL26, SRPRB, SRSF3, CKAP4, PPM1A, RPL39, EIF2A, KRT14, FLNA, RPL7A, RPL22, NPM1, RPL31, EEF1D, G3BP1, IFIT3, RPS24, HNRNPC, TKT, RPL35, KCTD12, SSBP1, SERBP1, COL6A1, RPL36AL, MAP1B, RPS8, FAU, RPS15, KIAA1614, H2AC20, LRPPRC, RPL10A, RPLP0, RPL15, DDX3X, DDX5, RPL13A, RPS23, WDR77, TAF15, RPS18, RPS2, KRT9, KRT77, RPS10, RPS27L, HNRNPU, PHOX2B, DHX29, KCTD5, RTRAF, XRCC5, EIF2S3, RPL29, RPS26, HNRNPA2B1, CAV2, RPS17, SPTAN1, RPL7, RPL3, RPS11, ZC3HAV1, KIF11, HDLBP, IKBIP, PGAM5, CALM3, RPS5, RPL10, XRCC6, HADHA, TRIM21, ELAVL1, KRT10, PABPC1, RPS12, SPTBN1, RPL24, RPS25, ILF3, PARP1, APOBEC3C, RPL18A, SMCHD1, DDX1, HSPA5, LRRC59, RPS9, ACTA1, KRT2, EWSR1, DDX17, RPS7, ISG15, CAV1, RPL27, IGF2BP2, POP1, MYH9, DNMT1, SFPQ, EIF4G1, ACTB, RPS13, DHX9, THRAP3, HADHB, SLIRP, HNRNPA3, RPS3A, RPL14, PA2G4, EEF1G, RPS19, SLC25A5, CAPZA2, FUS, EIF2AK2, RPL8, RECQL, RPS14, RPL34, RPL4, HNRNPL, AP1B1, ABCF1, PRMT5, SNRPF, RPL28, LMNA, HMGA1, VIM, OTUD4, XRN2, TRIM25, RPL6, ERH, RPL13, FAM120A, NUCLEOLIN, RPL37A, NSUN2, RPL11, G3BP2, RPLP1, ABCF2, RPL38, HNRNPK, IFI16, OAS3, EIF3H, YBX1, H1-3, EEF1A1, RPL36, CAPRIN1, RBM10, MAP1A, EEF1B2, STAU1, HNRNPD, EIF2S2, ASPH, HRNR, EIF5B, SRPRA, KRT75, RPL18, CAVIN1, VARS1, EIF2S1, MCM3, MVP, DHX15, RTCB, RRBP1, MYL6, RPL30, YBX3

Column: 18_2026_6315_MOESM7_ESM.xlsx-BMSC_HT29-TROP2-Gene_Symbol
Genes (871): LRRFIP2, SLAIN2, SFPQ, CSRP1, COL6A3, BLTP1, MX2, THRAP3, HSD17B4, CALD1, FARSA, EIF2AK2, CORO1C, EIF4B, IKBIP, GOLGA4, GTPBP1, RNH1, PKM, LTBP1, SLTM, MARCKS, RAI14, BFSP2, PIP5K1A, UPF2, THY1, MTDH, AP2S1, SMURF2, EPRS1, CAMK2D, PARD3, EIF4A1, MISP, RPL34, RPS16, ANKRD62, LUZP1, LARP4, DNAJC10, RPS3A, LIMA1, RPL12, SEC61B, EIF3E, USP10, SNRPD3, EEF1E1, SNRPB, PLEKHA5, SSH3, RPL15, TXNDC12, SLC25A3, THBS1, MAP1B, SMAD3, RBM39, RPL23A, SBF1, EEFSEC, CNP, SGPL1, XRCC5, DHX29, DRG1, RPL7A, HAS1, CEP112, NIFK, DHX30, CSDE1, RPS27A, RNPS1, SYNCRIP, OAS2, EIF3CL, RRP1, SPIN1, TUBB, SRSF12, DIMT1, ACTN1, NAT10, LRRFIP1, HERC6, ARPC2, NCBP1, PWP1, UTP15, RTCB, P4HB, GKAP1, PSMD4, IARS1, RACK1, COL6A1, DARS1, U2AF1, SERPINE2, ILF2, NUFIP2, TRIP4, EIF5AL1, CLTC, CMBL, RHOC, PUF60, ARHGAP22, EHD2, RPL4, VKORC1, NOP58, LMNA, PLRG1, LIMS1, CPSF7, IPO5, ASAP2, DHX16, STRAP, TOP2B, SPTBN1, DNAJA2, TMEM214, LUC7L2, RPS4X, HSPA8, NT5E, PHKG2, APOBEC3D, EEF1G, IGF2BP3, RPL35A, CDC42, NES, SLC25A1, SPATS2, PTRH2, PTPN11, GPX8, RPL13A, TRMT1L, ATP5F1A, PNN, MYO1E, UACA, HSPA1B, EIF3G, DDX3X, CLIP2, VIM, QPCT, RPL31, UFL1, PABPC4, RPS27, LRPPRC, RPS10, MEST, ANXA2, RPL8, PGAM5, FLG2, PLG, PPP1CA, DPM1, MTOR, SSR3, FN1, EEF2, HABP2, CAMSAP1, EEF1A1, MPG, MRTO4, HADHA, COPB2, IFIT1, PRKDC, HSPA5, IQGAP1, ADD1, NOC4L, PYM1, HNRNPU, PNO1, HNRNPK, SLC2A1, KTN1, HMGA2, DDX5, BANF1, RPA1, RPL5, LMO7, IPO9, GLG1, ILF3, CDC5L, CAPZA2, NDUFA10, CD59, FLNA, ARF4, SNRPD2, GTPBP4, FKBP11, SND1, ABCF2, MAP2K6, CYP1B1, RPL7, KCTD17, RPL37A, NF2, TFPI2, VAPA, CCN1, LYAR, HNRNPH2, SULF1, SCYL1, PURB, NOP16, KIF5B, SRPK1, COL1A1, DNAJC21, TPM2, KARS1, SNW1, ISG15, RPL24, PNPLA6, TBL2, EIF2A, DDX60, RPS25, RBM10, DOCK7, HACD3, NONO, IGF2BP2, PPM1B, TTN, DYNLL1, G3BP1, HGF, RPL27A, RPL30, MYL6, FBL, FXR1, PPP1R12A, TRIM56, SRSF6, ZC3HAV1, ATAD3A, SMU1, CEP170, YWHAZ, RER1, KIF11, MYO1C, STAU1, RALYL, ENO3, KIF1C, ACTB, EIF3D, GNG12, ALG3, FMNL2, PPIB, TMED10, SRSF1, EMD, TOP2A, PDIA5, MSH2, SUN2, CCT6A, RPL10A, PPP1CB, COL12A1, RAB10, WDR11, RPL37, STAU2, MRPS11, PCBP2, MCPH1, FHOD1, PARP12, EIF4G1, MYH14, RPL39, EIF2B3, ATP5PO, DNAJC1, IMPDH2, RPL36AL, RPL21, TGFBI, SRPK2, EIF2S1, TRIP12, TRMT10C, SF3A1, QARS1, CHD2, HNRNPA3, PRPF8, CPT1A, FNDC3B, PDLIM5, ASCC3, PARP4, YEATS2, EML3, G3BP2, RECQL, CKAP5, DNAJB11, DEK, TRIM47, EWSR1, FAM111A, MX1, RPL11, TSPO, MYL12B, QPCTL, TPM4, TRIM22, H1-5, MSN, GOLGA2, CALM3, NOP56, PRDX1, PTCD3, RPL19, RPLP1, PES1, RPL36, CRIP2, DHX9, RPL10, OTUD4, PRKRA, DBT, AP2B1, MOGS, COPB1, ALB, HNRNPR, PHF6, ASCC2, NOP14, H1-10, CAPZA1, TGM2, SAT1, KLC1, TRIM21, NAV1, STN1, IMMT, BUB3, ILK, KCTD12, SKP1, RPL22L1, H3-7, SAFB, VCP, SLC25A5, TRIM25, DDX3Y, EPCAM, MYL9, CFAP57, TOMM20, SRPRA, RPL32, GNL3, EMILIN1, TOP1, EIF4E, DDX27, RUVBL1, ADD3, TRA2A, MFHAS1, MYH16, CKAP4, ADAR, CC2D1A, SPTY2D1, LAD1, DSP, RPS5, TRAM1, THBS2, RPL27, PURA, UGDH, NPM1, DDX60L, ZC3H14, RPL14, HSPA14, METAP2, FRG1, COMT, H2AZ2, ATP5PB, MRPL16, PALM3, DBN1, ARHGEF2, PFKFB3, ACTN4, PLEC, MAGT1, DHX57, RPL13, ERLIN1, MVP, DKC1, TRA2B, SCYL2, HNRNPM, PRPF31, RRS1, UBAP2L, AFAP1, CFL1, ATR, DNAJC13, NUMB, SNRPD1, LRRC8A, HP1BP3, TAPBP, RPS26, LRRC47, EPPK1, RFC1, EIF2S3, RRBP1, EIF4G3, SAMD9, HNRNPD, PPP1R18, TECR, IFIT5, IFI16, RBMX, EIF3L, XRN1, EFHD2, DHX15, FLII, H1-3, GRWD1, EIF5B, CANX, TUBB4B, ROCK1, ACIN1, HELZ2, SAMD9L, MRPS5, DDOST, RPS15A, EIF3A, H2AC20, C17orf75, SEC62, HSD17B10, RPL38, RPS12, PDE4DIP, MAP1A, ANPEP, TSLIG3B, FHL2, OAS3, XRCC6, PABPN1, RSL1D1, LMF2, C1S, BCLAF1, HNRNPH1, COPG1, H2BC21, EEF1D, SERPINH1, ALYREF, CMAS, SP100, SRSF7, NDEL1, SRRM1, KCTD2, TFAM, GJA1, RAP1B, CDC42BPB, NUCLEOLIN, HSPG2, DDX21, SSR4, MYADM, RAB3GAP2, H2AC21, RPL18A, LRRC59, SERBP1, PPFIBP1, CAV1, AIMP2, MAP7D1, FARP1, SMCHD1, RPL28, TUT7, GAR1, LSM14A, GNB1, HNRNPL, PDLIM7, SRPRB, SF3A3, WTAP, TAF15, SMC4, RPSA, C11orf98, RPL23, EML4, RPS11, CEBPZ, FLT3, COL1A2, IVNS1ABP, KPNB1, UBTF, BMS1, EEF1B2, MARS1, LGALS4, MYO1B, COL3A1, RFC2, PRSS23, BOP1, RCC2, ERH, ACTR3, RPL35, KDELR2, HNRNPDL, MAP4K5, RPS29, TUBA1A, RTRAF, RCN2, CCDC80, HMGA1, SNRNP200, EPSTI1, CAPZB, COL5A1, SLC25A6, COL14A1, ZC3H15, SRRM2, TMOD3, COPA, TCP1, THOC2, SART1, DDX55, CAVIN1, CBX3, RPS6, SERPINE1, MTUS2, ACTR1A, CROCC2, JAK1, RBM3, HNRNPUL2, H1-0, CHD3, RPS7, PLBD2, PRMT5, TSR1, NAT16, SRP14, CSNK1A1, CAVIN3, SF3B2, HADHB, DHX38, CCDC47, MAP1LC3A, RB1CC1, KHDRBS1, ADRA1A, TMEM132D, RPS14, MICAL2, KIF2A, OSTC, ABCE1, PDS5A, CCPG1, PRRC2C, ACSL4, PRPF19, RPS18, DTX3L, KCTD5, ATP5MF, RAB13, ATP5F1C, RPL6, TSLIG2, NARS1, EFTUD2, MACF1, MRPL11, REEP4, ASCC1, AP2M1, RBMS2, AFG2A, RBMX2, PARP9, AP2A2, GRSF1, RPA2, PALLD, TCIRG1, RPS3, MTREX, MIF, ATP5F1B, SLC25A11, LUC7L3, TACSTD2, RPF2, HNRNPC, MATR3, IK, AP3D1, FMR1, FRYL, RARS1, IFIT3, RPS23, NMT1, RPS24, EIF4A3, HNRNPA2B1, RPL17, FGF2, FMNL3, HDLBP, TAS1R1, MYO6, GTF2I, SSBP1, FXR2, SRSF3, MRM3, EIF3H, DNMT1, PRKCI, CIRBP, HMGN1, MPRIP, RBM14, VTN, SUN1, TMEM43, ZNF598, PARP1, FAM120A, SF1, MYO5A, STK38, DDX18, PKP3, ESYT2, IFIT2, YBX1, COL6A2, TRIM3, HNRNPA1, INF2, TMPO, SPATS2L, RBM4B, LOXL2, LIG3, NFIA, AIMP1, SEC61A1, RPS27L, AP2A1, POLR2E, DDX1, NEMF, SURF4, RPL22, TMEM33, FIP1L1, OASL, MYH9, RPN2, HSP90B1, LRRC9, RPS15, IGFBP7, MRPL39, GEMIN5, PTBP1, MACROH2A1, ARPC4, RPL26, HSPD1, YTHDC2, HNRNPA0, ZC3H4, NSUN5, CHLSN, SAMHD1, SHMT2, XRN2, DNAJC2, FLOT2, ADAMTS1, RAN, AGO2, RPS8, MAP4K4, S100A6, WDR77, BRIX1, COL5A2, TSLIG3A, SF3B3, CYFIP1, HNRNPUL1, HSPA9, FAU, EXOSC2, LLPH, RPS13, TCF25, PA2G4, TIMP3, EXOC1, NSUN2, ATAD3B, SRSF5, RRP12, IPO7, ACOT9, MCM3, SLFN5, NEFH, RIGI, MYH10, HSP90AB1, LARP1, DNAJA1, EIF6, AHNAK, TUBB4A, NUMA1, MYO9B, MYBBP1A, YWHAE, ZC3H7B, GFAP, U2SURP, DHX36, SSR1, ASH1L, RTCA, ARHGEF40, RPL18, RPL29, RPS20, PABPC1, HNRNPF, VARS1, DDX6, SPTAN1, ZFP36L2, PPP2R2A, RPS2, ARCN1, ALDH1L2, GNAT3, RPS9, HOMER3, DECR1, CNBP, LEMD2, MBNL1, CCDC124, VPS13D, NT5C2, SRGAP1, NACA, FUS, ATP2A2, HNRNPLL, RPLP0, SRSF9, PRKAR2A, ACTA1, EIF2S2, GSN, UPF1, TRIM8, DDX17, TMTC3, EXOSC3, CD44, U2AF2, YBX3, MAP4, MARK3, RPL3, ARPC3, HSD17B12, EIF2B5, ATXN2L, LOX, RPLP2, NOP2, CCDC86, RPN1, P3H2, POLQ, ABCF1, BAG2, TPM3, H2BC18, PDIA6, PCBP1, SSRP1, ASPH, RPS17, HEATR1, RPS19, MRPS35, CAPRIN1, COPE

Column: 18_2026_6315_MOESM7_ESM.xlsx-BMSC_HCT116-Vector-Gene_Symbol
Genes (218): CAVIN1, MAP1B, EEF1B2, RPL18, PARP1, FUS, TUBA3D, SENP1, RPS23, ELAVL1, RPL23, TRA2B, DDX5, RPS27L, DDX3X, RPS3A, COL6A1, KCTD5, SYNCRIP, PTBP1, LRPPRC, RPL11, RPS7, ERC2, CSRNP2, PPM1B, RPL39, EIF2S2, EEF1G, RPL31, THRAP3, FXR1, CILP2, NUCLEOLIN, FAU, KPLCE, VIM, RPS5, EIF4G1, RPL32, RPS8, SRSF7, RPL30, RPS15A, RPS17, KCTD2, HNRNPA2B1, LRRC59, FAM120A, RPLP2, KRT14, SPTBN1, H2BC21, SRP14, HSPA5, RPL29, ABCF1, TRIM21, ERH, RPS20, RPL36, RPL5, RPL27A, SLC25A5, RPL19, RPL7, ALDH8A1, PGAM5, RPS12, MYL6, KRT9, RPL14, RPL13, H1-3, SRSF6, RPS11, RPL26, LARP1, TYRP1, APOBEC3C, EIF3A, EEF1D, CKAP5, XRCC5, KRT33A, RPLP1, EIF2AK2, RPL23A, CALM3, RPS15, RRBP1, RPL27, RPL15, FLNA, RPL12, RPL7A, RPS26, RPL6, RPS14, RIOK1, RPS18, ACTA1, IQGAP1, KRT5, HMGA1, STK38, HNRNPU, KRT77, RPS16, KRT81, RPL10, HNRNPA3, DDX1, EIF4B, RPS10, EIF2S1, MAP4, ILF3, CKAP4, RPL10A, RPL34, EIF2A, PHOX2B, G3BP2, SRSF1, RPS29, KRT2, EEF1A2, MYH9, DHX33, COL6A3, IKBIP, BCLAF1, IMPG2, KTN1, CAPRIN1, RPL37A, HDLBP, TXNDC12, PRMT5, HNRNPA1, TRIM25, SPTAN1, ASPH, DGKB, KRT85, MAGEB2, SLAIN2, HNRNPD, YBX1, RPS4X, CIRBP, HNRNPL, PRPF31, CAV1, PRDM2, JAKMIP2, WDR77, AP1B1, SERBP1, KRT1, ACTB, IFI16, EIF2S3, KCTD12, RPS19, ITGB8, MINK1, PA2G4, H2AC20, RPS2, HNRNPK, MCM3, RPS3, RPLP0, ILF2, RBM10, ALB, RPL17, RPL4, SNRPD3, PLEC, SLIRP, EIF3I, RPL35A, IGF2BP2, RPL24, SNRPD2, CPT1A, MYL12B, RPS9, RPS13, RPS25, RPS6, RPL22, RPL18A, HNRNPAB, G3BP1, PABPC1, KHDRBS3, NPM1, RPL38, ZC3HAV1, KRT10, KIF11, RPL8, RPL3, EEF1A1, XRCC6, RPL21, RPL13A, RPL36AL, RPL28, RPL35, ABCF2, RPS24, HNRNPCL1, DHX15

Column: 18_2026_6315_MOESM7_ESM.xlsx-BMSC_HCT116-TROP2-Gene_Symbol
Genes (773): RPS17, SULF1, HNRNPH1, ISG15, EIF3A, LRPPRC, TRIM56, GLG1, PTBP1, ALDH8A1, ARF3, OAS3, BUD13, TMEM214, SLC25A4, WNT5A, ATP5PO, MAP1S, UBR4, PRKRA, ALYREF, PCBP1, PKM, MBNL1, ACTR3C, SRSF1, DDX55, RPS27A, EIF2S2, YTHDC2, SSBP1, MRPS27, STAU1, RPS3A, PPP4R3A, TPM4, SERPINE1, GTPBP1, RPL38, TF, MRPS18B, KIF5B, ASCC1, PPP1R12A, DNAJC8, FASTKD3, ACTB, RPL24, DDX1, POLQ, P4HB, COL6A3, TAPBP, SUN2, MATR3, KPRP, PURA, CDC42BPG, CSNK1A1, SCYL2, CD44, TRMT10C, LUZP1, RTCA, IFIT5, MTDH, THBS2, EIF2AK2, NIFK, COL3A1, ATXN2, G3BP1, SSR3, MTREX, DNAJA2, ILK, HSPA9, NES, RPLP2, UPF2, RPL26, RPS15A, ZNF787, WTAP, CNP, PWP1, RPL12, RPS27L, RPN2, SRPRA, SLC16A1, YBX1, CLTC, H2AC20, RAC3, ASAP2, AP2A2, ALDH1L2, DRG1, SLC16A3, TMEM33, SAMD9, APBB3, GRWD1, DYNLL1, RPL35A, SLC25A5, CCDC80, RPA1, IBTK, DST, AQP11, ACAP2, DDX21, EEF1A1, CDC42, TFPI2, SPATS2, CALML5, DDX6, RPL8, CCDC184, DDB1, RPS5, JAK1, MCM3, RCC2, CCDC47, NUMB, TSLIG2, STT3B, ACTN1, PRSS23, GPX4, HADHB, RPL36AL, MX2, CAV2, AP2A1, EIF2S1, KCTD12, OSTC, HELZ2, GOLGB1, ATXN2L, TRMT2A, MAP4, NONO, KTN1, RPL36, FAM120A, ANKRD52, FAM91A1, ABCF2, H1-3, KHDRBS1, EIF4E, SLC25A3, RPL22L1, ABCF1, GOLGA3, TACSTD2, DHX29, MIF, LUC7L3, COPB1, RPL32, HDLBP, ATP5PB, SGPL1, ELMO2, SEC62, MRPS23, ATAD3B, COL14A1, PNPLA6, REEP4, MOV10, SRPRB, DECR1, EEFSEC, TRMT1L, CAMK2D, RPL23, MYL6, IGF2BP2, ACSL4, VTN, MRPL11, SPTAN1, AIMP2, RPA3, PPP1CA, RECQL, DNAJC1, HNRNPF, FHOD1, ARPC3, RPL29, NUFIP2, LIMA1, U2AF2, MAP4K4, RAN, SF3B4, DCHS2, TRA2A, DNAJC13, COPA, NPM1, DBT, PABPC4, SAMD9L, SRSF3, INAVA, LSM14A, S100A6, MICAL2, ILF2, RARS1, SF3B3, HNRNPA1, SDAD1, NOP58, RSU1, CALM3, EHD2, MAP7D1, MRPS34, SNRPD1, RPL30, TRIM23, RPL7A, PRDX1, FTSJ1, KARS1, KCTD2, THBS1, LRRC47, PDIA3, SURF4, CAVIN3, CAPZA1, UPF1, CHLSN, EIF4G1, PRKDC, FRYL, YWHAQ, COL5A1, ARHGEF2, CAVIN1, ANPEP, FARSA, HAP1, TNC, SERPINE2, DHX15, RPSA, HSPA14, SMCHD1, RPL37, NEFH, KCTD5, OASL, PRMT5, RPL11, LGALS1, EIF3L, SSR4, CMAS, MAGT1, DNAJA1, TIMP3, ADGRB3, HNRNPA0, CFAP210, ACTR1A, CC2D1A, DNAJC21, TUBB, PSMD4, ARF4, CAGE1, RPS2, MVP, TXNDC12, RPS20, RPL27, TUT7, PRKAR2A, NSUN2, S100A8, FBLL1, GOLGA4, MRM3, TSPO, MYO9B, PPFIBP1, EDIL3, RFC4, AIMP1, EML4, AEBP1, PFKP, FKBP11, NFIA, UBAP2L, RPL21, MYO1C, TSR1, FLOT1, GREM1, RPS7, G3BP2, MYL12B, RPL31, EIF2S3, TOMM20, ZC3H7B, GFAP, RPS26, HNRNPAB, RPS14, LMF2, DHX30, DHX38, SND1, PIPOX, ARCN1, TSLIG3A, HSPD1, CSRP1, RPN1, ASCC2, TRIM22, RPS9, HSPB1, EEF1B2, SYNCRIP, SPTBN1, SLC25A1, BAG2, TSLIG3B, NSUN5, ADAMTS1, VPS13D, HNRNPA3, VAPA, RPL17, UGDH, SSR1, PCBP2, SRP14, ATP5F1C, RPS13, RPS24, IVNS1ABP, NAV1, NUCLEOLIN, TRIP12, IFIT1, ASPH, NAP1L1, RBMS1, RBPJ, RPL5, HNRNPL, PHF6, ASCC3, LRRFIP1, DHX57, OAS2, SNRPD2, NT5E, PDIA5, COL2A1, DDX60, MARK3, RIGI, FXR1, AGO2, LARP1, STT3A, IMPDH2, S100A10, HSD17B10, ADD3, MX1, LRRC59, TCP1, EIF3E, MAGEB2, YWHAE, DARS1, RPS11, CALR, DDX17, SQOR, SRPK2, TOP1, RBM39, CCN2, KDELR2, CFL1, IFI16, KIF11, ATP5F1B, PABPC1, DPM1, TRIM21, HGF, RPS23, MAP2K6, RPL10A, LMNA, ADAR, FMNL3, SAMHD1, HNRNPR, CBX3, PURB, SMURF2, FAT3, MARCKS, ARHGEF40, RPS29, CIRBP, RPS8, SNRPD3, ZC3H15, PDLIM7, ILF3, FN1, PRG4, MYO15A, RPL22, SPATS2L, SNX9, SRSF5, GOLGA2, SAT1, MYH10, SERPINH1, ATP5F1A, KCTD17, LRP1, XRN1, NEMF, EPRS1, PTGES, EEF2, SRP72, FLG2, PDIA6, MAP1A, TRIP4, RPL7, EIF4G3, EIF3CL, APOBEC3C, AFG2B, H1-10, UFL1, AP2B1, GPX8, USP15, THRAP3, RPS10, GRSF1, PLBD2, GNL3, COPE, HIF1A, CCDC124, TMEM132D, PA2G4, EIF2A, AFAP1, SMU1, VKORC1, LAMB3, DDOST, WDR77, MOGS, TECR, ESYT2, RPL34, QARS1, CAPRIN1, RPL37A, RPL35, HNRNPK, SMAD3, ATP2A2, HAS1, SRGAP1, PRRC2A, HOMER3, MSN, DNAJC25, IKBIP, HERC5, RRBP1, RRP1, CEP170, PPM1B, FGF2, MAP1B, MEST, HNRNPU, RPL13, RBM10, EMD, COL6A2, RPS6, PLEC, RPL14, EIF5B, SRPX, HNRNPM, RTCB, PLG, SF3B2, IFIT2, TMOD3, TAF15, PARP9, CFAP57, CDC42BPA, RPL3, CAPZB, ZKSCAN3, LIG3, MTUS2, EIF3G, RNF213, RCL1, MACF1, DNAJC10, HNRNPDL, LUC7L2, EIF4A1, BCLAF1, CRIP2, NOP16, HMGA1, GTPBP2, WDR6, SRSF9, RPL27A, MARS1, COL1A2, MACROH2A1, DHX36, WDR11, RPS3, CCN1, BMS1, SLC5A1, SNRNP70, SLC25A11, HSPA8, ZC3HAV1, FAU, MYH16, RPLP0, FLNB, CPT1A, EXOSC9, AP3D1, AHR, FMR1, TFAM, RCN2, LARS1, ZNF587B, ACTA1, RPL13A, PYM1, MYH9, INF2, POLDIP3, DHX16, CCT3, FNDC3B, DHX9, CSDE1, ERLIN1, PARP1, DNMT1, STK38, SNW1, SEC61B, EEF1G, RPS4X, LTV1, ATP5MF, PRPF8, FHL2, HNRNPA2B1, NUDT21, FLII, VCP, PARP12, ATAD3A, RPL39, YWHAZ, ACIN1, WDR82, LTBP1, DNAJB11, GAPDH, BUB3, TGFBI, RHOC, RPL10, ETF1, SRSF6, COL6A1, SLAIN2, C17orf75, TMPO, CCPG1, EEF1D, RPS16, TRA2B, RPL28, COL1A1, DDX5, ANXA2, MAP1LC3A, TUBA1A, KIF2A, CALD1, RAP1B, EIF3M, TPM2, COPB2, RPS18, XRCC6, ERH, AKAP9, QPCT, PXDN, RPL18, RBMX, COPG1, FLNA, DDX3X, MTPAP, HABP2, PLOD2, METAP2, PDE4DIP, CANX, ZC3H4, CAV1, TRIM3, RBBP7, CTBP2, SRSF7, EIF4B, HADHA, H1-5, SFPQ, RTRAF, TRIM25, HSD17B12, KLC1, IARS1, IFIT3, AHNAK, HNRNPC, HSPA5, RPS12, NMT1, CKAP5, CLIP2, GSN, PATJ, ERVV-1, TCHHL1, RPA2, ZDHHC11B, QPCTL, IQGAP1, LYAR, HMGA2, VARS1, ASH1L, PARP14, XRCC5, HP1BP3, EIF3D, ARHGAP22, PHKA1, KPNB1, TRAM1, PFKFB3, H2BC18, TRPM8, PSD3, SPARCL1, TMTC3, RPL19, ADD1, H1-0, PRPF31, YBX3, EWSR1, DAPK1, VIM, TGM2, LOXL2, SRPK1, RFC1, RPL4, PLOD1, DEK, RACK1, RPL18A, H2BC21, EEF1E1, RPL23A, RPS19, FAM111A, FARP1, RPL6, HERC6, OTUD4, RPS15, CNBP, ACOT9, TCF25, CKAP4, TUBB4B, AP2M1, CORO1C, NXF1, FXR2, SLC25A6, YTHDF3, RPS25, KIAA1614, VIRMA, CYBA, ZZEF1, HNRNPD, SEC61A1, RPS27, RPLP1, FUS, MYO1E, SPRR2D, LOX, DTX3L, AFG2A, TBL2, PGAM5, MYO1B, RER1, RBM3, HSP90AB1, SLFN5, SERBP1, PHB2, ALB, AP2S1, HNRNPH2, RPL15, HACD3, DIMT1

Column: 18_2026_6315_MOESM7_ESM.xlsx-HCT116-Vector_alone-Gene_Symbol
Genes (687): NOP56, HNRNPR, DDX31, RPS3, EWSR1, RPF2, HSPA1B, CAPZA2, RFC4, EBNA1BP2, RPL19, SRRT, DHX37, KDM5A, NMT1, TRIM28, KIF5A, MRPS17, NSRP1, TRIR, TOP1, SLC25A5, SMNDC1, ASCC3, KCTD2, CCNK, SMARCA5, PRKDC, RPL37A, SFPQ, CAMSAP3, SPATS2L, TOMM20, SRP68, PRPF6, SPINDOC, EIF4G1, HSPA5, REST, EXOSC7, SREK1, COPA, TRA2A, CCAR2, PARP4, RPL18A, SRRM1, CFAP20, CDC20, ITSN2, LBR, SRPRB, SART1, PRPF19, STAU1, MKI67, RPL7A, FMR1, ANXA2, SGPL1, EMD, ZC3HAV1, RPS8, RPS5, BMS1, RPL23, ACTB, NOLC1, CHERP, RPA1, RFC5, BCLAF1, HMGA1, SFSWAP, MTPAP, HP1BP3, USP10, DHX29, RIOX2, DDX1, LRRC59, RPL12, SRSF1, EEF2, DHX9, CIRBP, STK38, SRPK1, EIF4G3, EIF2S2, CORO1C, KHSRP, NOP2, PLCB3, MRM1, EIF5B, BTF3, TRIM25, WDR3, APOBEC3C, EIF2B4, RPL6, FLNA, RPS13, ARCN1, HNRNPUL1, PLEC, CAV2, HNRNPC, RCC2, EIF3K, WDR77, HRNR, H1-0, ATAD3A, GUF1, NOA1, ZNF622, SF1, SLC25A3, RPS27A, ALKBH5, SNW1, VAPA, ASCC2, ZGPAT, LUC7L3, NXF1, H2AC25, RPL7, RPLP0, RPSA, PLRG1, MORF4L2, TRAM1, USP28, EZR, AP2M1, SF3A2, PFKFB3, FBL, RIOK1, PPM1B, CPT1A, TECR, NOP16, EIF2S3, RANBP2, SUPT16H, RPL39, LSM14B, DNAJB11, POLRMT, PHB2, THRAP3, RAN, RPL29, PRPF40A, GFAP, RFC1, DNMT1, RPN2, H1-10, RPL13, SLC25A1, EXOSC10, ZNF598, NOP58, EIF3CL, RPL13A, CAV1, CKAP4, GRSF1, RPS2, MRPS9, ASPH, SMU1, BUD23, KIF11, RTRAF, RPL17, LRRC47, PFKP, LLPH, MRPS18B, MYH9, RPS6, U2AF2, RPN1, LRPPRC, HDLBP, TUBB, FASN, EIF3B, ATXN2, PNPLA6, EIF3H, MOV10, PUM3, NUSAP1, EEF1G, IQGAP1, POLR2A, ZNF827, DDX47, SPTY2D1, DDX24, TUBA1B, DECR1, CCDC9, PKM, RBMX2, IGF2BP2, PPP1CA, CC2D1A, SHMT2, MAP7, NOM1, SRSF7, NIFK, PUF60, SRPK2, RPS27, KTN1, NUCLEOLIN, COPB2, MRPS34, GTPBP4, TRIM21, TBL2, HSPA8, ZC3H15, MRPS5, EIF4B, CFL1, RPL26L1, RPL37, TRMT2A, CTNND1, POP4, LMNA, TMA16, LARP4, RSL1D1, SLC44A2, LRRFIP1, DHX16, MCM5, NOP14, EIF4E, FLII, DGCR8, RPL31, RPL11, BRI3BP, NOSIP, ZNF787, ELAVL1, TCERG1, SLC25A4, RFC3, PDCD11, MATR3, DHX15, APOBEC3D, PABPC4, KHDRBS1, CCDC137, SRSF4, MAZ, BOP1, PPP1R10, RPS17, SARS2, RPL27A, DAP3, MTDH, RPL35A, GEMIN5, KPNA2, C1orf174, COL16A1, RPS14, HNRNPLL, RPS15, MARCKSL1, MYO15A, DNAJA4, ZNF326, H2AC21, MAP4K4, SRP72, LETM1, RPS26, C1D, GDF15, UTP23, AP2B1, DDX5, DKK1, CCT3, RPS9, AKAP9, H1-3, RPS23, SRSF6, ACTA1, FXR1, ZC3H4, GTF3C1, DES, NOB1, PPFIBP1, COPB1, MORF4L1, PPIL4, NSUN2, CMBL, PCBP3, RACK1, RPL22, EEF1D, SNRPA, YBX3, HNRNPD, XRN2, NAT10, JAK1, H2BC21, SLBP, SF3B1, POLR2E, KCTD17, MTUS2, SNRNP70, CMAS, PRPF31, TXNDC12, TCF25, TRPM6, POLR2H, TOP2A, EIF2S1, NFXL1, SNRNP200, IKBIP, RBM28, LSM14A, RRP1, RBM19, C19orf53, SPTAN1, ATP5F1A, ILF2, ZFR, PRPF4, RPL23A, GOLGA2, DDX6, TCP1, POLR1E, THYN1, SMARCAL1, SNRPE, CEP170, SNRPB, CDK12, ATP5MF, MRPL11, RPLP1, CSNK1A1, TEFM, AP2A1, ZC3H7A, UTP18, YTHDF2, RPL8, CCDC40, NSUN5, HELLS, ARHGEF2, HNRNPA3, COPG1, RPL18, LUC7L2, DDX56, SRSF5, RPL4, CCDC59, SLC25A6, H3Y2, QARS1, SF3B2, PRPF8, DRG1, PURB, ACOT9, RCL1, C4A, SF3B3, PRMT1, RPS11, RBBP7, G3BP1, HSD17B10, RPS10, CDC42, HSD17B12, MRPS14, GAR1, XRCC6, SPIN1, MYL12B, RPL36AL, MAGEB2, RPS20, RRS1, TMPO, ATP5PB, PYM1, RPS3A, RPL28, CNBP, SRP14, OTUD4, HNRNPA2B1, RPL24, TUFM, EFTUD2, RBM39, FCRL2, DNAJC21, POP1, TRMT1L, SPATS2, RBM17, MAP7D3, USP39, PLG, ILF3, GNL2, C11orf98, DNAJC13, EIF3G, LUC7L, HABP4, SNRPD2, EIF1AD, ANLN, CHD4, MRPS30, PARP1, FTSJ3, MVP, RRP15, KIF2A, HNRNPK, U2AF1, MAP4, RPL36, ATP5F1C, BUB3, TFAM, RFC2, POLDIP3, DDX18, NUMA1, UHRF1, ACSL4, MRM3, OAS3, LIG3, MRPL16, C1orf35, CPSF7, SART3, C8orf33, BAIAP2, PSMD2, RBMX, MYBBP1A, MCM3, RPL3, NARS1, GPATCH4, SRPRA, NOC3L, RRP12, RPA2, PTBP1, RPL27, ATAD3B, MRPL14, GTF2E1, EIF2AK2, PGAM5, CKAP5, DDX17, RPS24, RPL22L1, RPL14, RPS16, PDAP1, KARS1, RPL21, MYO1C, PRMT5, MAGT1, RAC3, RPS29, FXR2, NONO, SSRP1, RPS7, HNRNPM, RBM14, RPL30, RRP1B, HNRNPF, SLC1A3, SMCHD1, HNRNPA1, RPS19, EEF1A2, ATXN2L, MARK2, MTREX, ALYREF, ABCF1, PKP3, TSR1, RECQL, VARS1, HSPD1, PA2G4, MRTO4, PSPC1, COXFA4, HSP90AB1, MRPS27, UPF1, EPRS1, SRSF11, CAVIN1, HNRNPDL, EIF3L, EIF4A1, NOC2L, GEMIN4, RPL10A, XRCC5, SRSF3, ABCF2, TJP1, RPS18, RPL15, SLC25A11, ROCK1, SRRM2, CPSF6, NEFH, ABCE1, SPTBN1, TTC38, PNO1, AP3D1, SSB, MYL6, HSPA9, DNAJA3, KIF2C, H2AZ2, TTC23, RPS12, YBX1, SCD, DNAJA2, DDX21, PES1, TAF15, BYSL, HNRNPU, EIF3A, SEC61B, WDR82, HADHB, EIF3E, CCDC86, PTRH2, BRIX1, DNAJA1, DKC1, EEF1B2, METAP2, ARGLU1, APEX1, RBM25, RBM10, U2SURP, NPM1, HSD17B4, SEPTIN2, EIF2A, TRA2B, RPL5, GLYR1, SLAIN2, FEN1, HERC5, SND1, DIMT1, DDX3X, KRI1, MOGS, PTCD1, RPL35, RPLP2, NCBP1, EIF4A3, MAP1B, FRG1, ADAMTS4, FAM120A, KIN, SNRPD3, G3BP2, CDC5L, HNRNPL, EXOSC6, PABPC1, NOC4L, DNAJC2, MRPS12, EEF1A1, NOP53, ADAMTS10, TCEA2, EIF3D, NES, NOP9, CSDE1, GNL3, DDX54, SERBP1, GOLGA3, PABPN1, ATP5PO, RPS15A, HNRNPA0, CCDC124, H2AC20, SEPTIN9, FUS, PHF6, SMURF2, RRBP1, CNP, HADHA, RPL34, DHX38, CAPRIN1, RPL38, SYNCRIP, RPS4X, RPL26, ADAR, MRPL20, RTCB, NEMF, HMGN1, KRR1, SNRPD1, RPS25, DHX30, ESF1, SRSF2, TRMT10C, HLTF, HNRNPAB, HNRNPH1, TRIP12, KIFC1, CTCFL, RBM15, KCTD5, OR2A2, RPL32

Column: 18_2026_6315_MOESM7_ESM.xlsx-HCT116-TROP2_alone-Gene_Symbol
Genes (784): IARS1, PFKFB3, NUDT21, GRWD1, CNP, YBX3, LARP4B, MRPS35, MRPL15, KIF11, RAN, H2AC21, SLC25A4, LUC7L2, RFC3, POLRMT, RPS2, CFAP210, DNAJC13, EXOSC10, EIF3G, TBL3, CPSF6, QPCTL, SNRPD1, IKBIP, SRRT, EIF5B, LUC7L3, C8orf33, LRPPRC, ALDH8A1, RPL13A, SNRPE, RPL7, SSR4, NUCLEOLIN, SART3, MKI67, CIRBP, EIF4B, SLC25A1, USP39, GNL3, SLC25A5, TNPO1, DDX54, FBXO2, CCT3, SNRPD2, RPS16, ERH, HSP90AB1, TFB1M, LMNA, TACSTD2, PPP1R10, RPSA, IPO7, SEC61B, CYC1, SEPTIN2, PTCD1, EIF2S3, PPFIBP1, RPL34, AKAP9, GTF3C3, H2AC20, NTSR1, GOLGA2, TCOF1, HNRNPAB, MRPS5, MYH9, FMR1, HNRNPC, EIF4A1, U2AF1, GBF1, PHB2, SPATS2L, GLG1, IPO4, SRRM2, TSR3, BRIX1, ATAD3B, TCERG1, DHX37, GPATCH4, RPS10, RPL19, NCAPG2, RBM26, RPS3A, HNRNPA2B1, TCF25, CEP55, RPS4X, H1-0, POLR2H, DSCAM, MRPL11, ACTA1, HNRNPUL1, FXR1, TOP1MT, MRTO4, COPB1, HRNR, ALYREF, PRPF19, PTRH2, KIF5A, RBIS, PPP1CA, COPB2, CAVIN1, PTBP1, PRPF8, MAP4, WWP2, PARP4, NUP98, TBL2, C1QBP, RRP12, TOP2B, CFAP96, CAV2, PES1, DHX9, HSPA9, PPIB, FARSA, HFM1, RPP38, EIF3CL, SEPTIN9, CDK12, TFAM, MOGS, NIPSNAP1, HP1BP3, RPL21, RPS23, SND1, JAK1, RIOK1, TRIM28, REST, USP10, CCAR2, TUBB3, SLC25A6, ADRM1, EIF2B2, CDC20, ILF2, SPTY2D1, RPL22L1, DNAJA3, EEF1B2, BCAS2, NOC4L, SNRPB, DDX20, NUMA1, RPA2, RPS19, KCTD17, CTNND1, DHX16, ATP5PB, CSNK1D, MPP7, CPSF7, SFPQ, EEF1A2, RPL38, SLC25A3, DHCR24, KARS1, DDX31, EGFL7, DHX38, NOP2, LRRC59, ARF3, FBL, THRAP3, ZZEF1, IK, NOD1, CLASP1, PRKDC, RPS11, CKAP5, DNAJC16, SF3B3, KCTD5, SMU1, ZNF622, NFXL1, RPLP0, SF3B2, ALDH3A2, RPL26, RSL1D1, RPL11, DDX47, TECR, RPS17, GNL2, PURA, TRMT10C, NCAPD3, KPNB1, HADHA, KRR1, STK38, LUZP1, AHSA1, EXOSC5, NSUN5, SRSF5, NMT1, RPS7, DDX18, CCDC59, EIF2S1, PABPC3, TRIM21, NIFK, VAPB, DDX21, MVP, SF3B1, FAT1, RPA1, SRSF6, EEF2, HMGA1, SRPRB, ASPH, RACK1, RPS15A, MSI2, PARP1, RRP9, RARS1, PUM3, PCNA, FXR2, QARS1, MRPS2, PLEC, KIF2C, ZFR, ZGPAT, UTP18, ARGLU1, UPF1, ZC3H15, TUBA1B, KPNA2, HSPA5, PKP3, ADPRH, PABPC4, SMNDC1, MARK2, RFC5, LRRC47, ALKBH5, MYO9B, PDE4DIP, YWHAZ, PLRG1, CDC42, RANBP6, SRRM1, COPG1, RPS9, RPL32, MRPS12, MCM5, RPL37A, IPO8, FRG1, PPM1B, NOSIP, NES, FUS, RPS12, RPS13, RPL35, RPL22, AP3D1, RPL35A, CPT1A, TJP1, HSPA8, CSDE1, PUF60, LRGUK, RPL27, DDX17, TBR1, IQGAP1, ETF1, VAPA, RPS24, GDF15, ACSL4, ZNF385A, APOBEC3C, RPL29, PFKP, EIF4G3, SGPL1, EIF4E, DNAJA2, SPTAN1, PA2G4, HACD3, LIG3, DSP, SART1, YWHAG, RPS18, RRP15, RPL24, EIF2S2, RPL28, ACTB, KTN1, EIF5A2, RBM14, WTAP, H3Y2, DDX3X, SEPTIN14, DHX29, RPL27A, DRG1, CLDN7, EIF3B, EIF3E, HLTF, EEF1D, LRRFIP1, RPL14, CANX, MRPS17, H1-3, DHX36, DNAJC2, TRIR, EIF3A, RRP1B, ITM2C, DDX6, SNX29, NOB1, HSPA1B, TUBB4B, RPL6, TANC1, DNAJA1, UPF3B, COPA, SRSF3, HNRNPDL, SLC1A3, KCTD18, HMGN1, GEMIN5, NAT10, NOP56, MATR3, RPF2, CWC22, WDR3, ZNF827, MAGT1, ZC3H7B, NEFH, XTBD1, H1-10, RPS20, RPS27, CAV1, MCM3, RBBP5, IPO5, XRRA1, RPS26, MYO3A, HSD17B4, TXNDC12, SSRP1, FTSJ3, RPL36, EIF4G1, XRCC5, XRN2, OTUD4, ZC3H7A, SSB, AURKA, CCT8, PDCD11, SMARCA5, VARS1, PDIA3, CLIC2, DDX56, RBBP7, RPL26L1, SMURF2, MRPS27, KHDRBS1, SNRNP200, PCNX2, EPCAM, CSNK1A1L, CFAP44, BLM, GFAP, SF1, SRPK1, CHP2, SPIN1, OS9, RPL12, TUBB, RPN2, BTF3, RPL31, NOP14, MAGEB2, RPL13, AP2B1, ATXN2L, CHD3, HSP90AA1, ACOT9, C19orf53, EIF4A3, POP4, H2BC1, RBM17, RPL8, PLCB3, C4BPA, KCTD2, TOP2A, EIF3F, HNRNPF, RPL36AL, WDR11, HDLBP, CNBP, RPL23A, ZNF787, NOP16, NONO, HNRNPL, MACF1, ATP5F1A, EXOSC6, HSPD1, RPS29, HNRNPH1, MTDH, DECR1, BCLAF1, RCC2, MAP1B, G3BP2, TRIM25, PRPF38B, EEF1G, MYL12B, ASXL1, NOC3L, BMS1, EIF3H, PNO1, GAPDH, PRDX1, PRMT5, RPS15, STAU2, U2SURP, RRBP1, NEMF, MRPS9, TRA2A, TOP1, KIFC1, YWHAQ, IGHMBP2, G3BP1, GNG12, PDS5A, BOP1, PRMT1, ATP5F1C, TCP1, STT3B, KIF2A, EIF2AK2, RBMX, ILF3, RPL18A, COXFA4, MBNL1, ZBTB16, RPL39, IGF2BP2, NOP58, TMA16, LUC7L, TRA2B, CCDC124, EFTUD2, SMC4, ZC2HC1A, C4A, PKM, RPL10A, TBC1D10B, RPL3, CCT5, SRSF11, MDK, RPL5, RPL15, MTREX, RBM25, ENO3, MORF4L1, MARCKSL1, ATAD3A, GIGYF2, RBM39, ANKFN1, MORC2, MRM3, ASCC2, ZNF598, RPLP1, AFG3L2, AP2A1, KMT2E, HNRNPA3, DYNC1H1, POLR1A, CAPRIN1, ARCN1, IPO9, RTRAF, GTPBP4, TUBA1A, APOBEC3D, NXF1, FLNA, RPS6, UTP23, NSUN2, TAF15, RPL30, CMBL, ERICH1, MAZ, CFAP57, LLPH, POP1, TMPO, RPL4, LBR, PURB, ARHGEF2, CCDC137, PRPF31, ZC3HAV1, SPINDOC, CCT4, MRPL14, NAF1, NUP107, PRPF6, RLIM, LSM14A, WASHC5, SRP14, MISO1, SNRPA, SNRPD3, LLGL2, RPS8, ASCC3, ABCE1, SRSF2, KRI1, TRIP12, DPM1, SLC16A1, ATP5PO, ADGB, C11orf98, MRPS34, SHMT2, POTEE, ABCF1, SRP68, RAC3, SREK1, EIF2A, HNRNPU, RFC2, EPRS1, MTPAP, BRI3BP, BUB3, ROCK1, MAP4K4, ATP5MF, SF3B6, SRSF1, NUP85, PSMD2, HMGN2, CLNS1A, TSR1, NUP160, RPLP2, CORO1C, GEMIN4, METAP2, POLDIP3, SCD, FAM120A, SYNCRIP, EBNA1BP2, GRSF1, OAS3, MARS1, RPS3, RFC1, EIF3L, XPO1, SRSF9, DOP1B, FANCD2, CSHL1, RCL1, RPS27L, ABCF2, FEN1, RIOX2, SARS2, BYSL, SMCHD1, RPL18, PPFIA1, TOMM20, CDK9, SSR3, MRM1, H2BC21, RFC4, NOLC1, SRSF4, SNRNP70, SERBP1, SPATS2, H2AZ2, MRPS18B, HNRNPA1, RPS5, XRCC6, DARS1, NOM1, ASAP2, SPTBN1, EZR, YBX1, U2AF2, P4HB, MOV10, STAU1, HNRNPK, EWSR1, DHX15, WDR5, LARP4, ADAR, DDX5, MYL6, SAAL1, CCDC86, SEC61G, NOP9, NPM1, KHSRP, POLR2B, HNRNPR, DNMT1, DDX1, CCNT1, DIMT1, HSD17B10, PSMD1, OSBPL8, ESF1, MRPS14, RPN1, SLC3A2, RRP1, WDR77, DHX30, NOL9, CC2D1A, SRPRA, RPS27A, HNRNPA0, FRYL, RPL17, DES, GNL3L, RANBP2, PCBP2, YTHDF2, PGAM5, CFL1, ALB, CLTC, SRSF7, CENPV, PDIA5, RBM28, FLII, CKAP4, ZC3H4, LTV1, EEF1A1, H2BC18, SEL1L, RPL7A, RNF214, ANXA2, RBM10, TNPO3, ELAVL1, HNRNPM, CCNK, RPL23, RPS14, PABPC1, CAMSAP3, DBR1, CDC5L, PRRC2A, JOSD1, EIF3D, TUFM, MYBBP1A, DDB1, RTCB, RPS25, HNRNPD, CHERP, DDX24, POLR2E, DCAF1, TPM4, PHF6, RRS1, PTMA, FASN
